Paper: PMC10093057
Gene lists read by software from the paper's tables and supplementary files (Rummagene). Names were converted to human gene symbols, whatever the organism studied; row order is not kept.

Column: cells-12-01003.nxml--Mediator
Caption: identify various neutrophil subsets are important regulators of fundamental neutrophil functions, including neutrophil migration (**Table 3**)  Individual molecular markers used to characterize neutrophil subsets and their involvement in neutrophil migrationIntegrinsCD54/ICAM-1CD15CD62LCD66bTLR2/9TLR4CD14TLR7CXCR4CD16CD64CD177 and Proteinase 3Olfactomedin 4 (OLFM4)CD10CD33Myeloperoxidase (MPO)
Genes (10): CD14, CD33, CEACAM8, CXCR4, FCGR1A, FUT4, MME, SELL, TLR4, TLR7
